Paper: PMC6585752
Gene lists read by software from the paper's tables and supplementary files (Rummagene). Names were converted to human gene symbols, whatever the organism studied; row order is not kept.

Column: ART-69-643-s002.xlsx-Module_definitions-High_blue
Caption: Supplemental File SF1  Click here for additional data file
Genes (669): LACTB, DOCK11, ACSL3, UBR2, PLAUR, EXOC6, DAPP1, PXK, TBK1, CXCR1, BOD1L1, CLEC4E, RAB31, LIPN, PARP4, IL1RAP, ATP2B1, RNASEL, MTMR6, NLRC4, RYBP, NME8, MTF1, SNX13, AOAH, ST6GALNAC2, IFT56, ALPK1, PADI4, FGD4, HORMAD1, PDZD8, TRPM6, DICER1, CRISPLD2, EVI2B, CLEC12A, ADAM19, EXOC8, LRG1, NCF2, DYSF, CPEB2, REPS2, AVIL, BLTP3B, IGSF6, MPP7, CEACAM3, FRY, USP15, CDK14, MTMR10, SEMA3C, HMGCR, NABP1, IFNGR2, SH3GLB1, PELI2, PPP2R3C, PHTF1, CD46, TOP1, SBF2, RAPGEF2, C5AR1, KIAA0319, CNIH4, GPR27, PLEK, OSBPL11, GK3, ANXA3, OR2B6, TLR4, SKAP2, RAF1, SHKBP1, CARD6, IFNGR1, HLX, CSGALNACT1, YIPF4, EVI2A, AQP9, SRPK1, ATP6V1C1, BST1, CFAP54, SLC11A1, CA4, UBN1, KRT23, ZNF486, FRAT2, ORM2, TAFA2, MEFV, SAMSN1, PTGS2, PTEN, DRAM1, TUT7, TM6SF1, STXBP3, CSNK1A1L, KATNBL1, CTBS, RALGAPA2, RAB11FIP1, HSD17B11, C1RL, MANSC1, CLEC1A, LYN, PPP4R1, STEAP4, ZNF763, ARFIP1, CASP5, SLC6A6, MSRB1, S100A12, VSIR, GYG1, KRT73, VNN1, AMN1, STAM2, JAML, CSF2RA, ZNF641, FNDC3B, CNEP1R1, TANC2, PNPLA1, CLEC4A, SLCO4C1, HCAR3, ZNF516, FCGR2C, EGLN1, ARHGAP19, SPRY3, MAL, IFNK, TAS2R40, TAGAP, PGD, CHST15, CHIC2, DMXL2, AGFG1, BASP1, TMOD2, CPEB4, SCN9A, TET2, MSL1, NOP10, MANBA, NUAK2, ASPH, SHOC1, TMEM252, NT5C2, HERC3, JAK2, OMG, PAM, SLC22A15, QPCT, GRAMD1C, MAP3K5, SERINC1, ELAPOR1, VNN2, DUSP1, SLC71A2, CAPNS2, IL17RA, PELI1, TSPAN2, MXD1, RASGRP4, NSFL1C, RASA2, DOCK5, PKN2, CEP63, ABCG1, TLR5, KIF1B, PCNX1, LRRK2, OSTF1, HMGB2, SLC22A1, MME, LY96, PDK3, ST8SIA4, ST6GALNAC3, SIPA1L2, ANKRD34B, CYP4F2, SLC2A3, CLEC4D, TRABD2A, CLEC9A, MMP25, UBE2B, TGFA, ITGAX, SYTL3, CPD, CHD1, ARRDC3, UBE2W, WDFY3, IL1R2, ATP6V1A, MTMR3, WDFY4, LXN, ERN1, ERLIN1, LRRC4, SLA, MCTP2, FLOT1, MDM2, SPAG9, TDP2, ZNF429, B3GNT5, ZNF230, TMTC1, SIPA1L1, ADGRE2, NUDT5, TLR6, CHD7, ROPN1L, ZFP36, FPR1, GPX4, ARHGAP26, GLRX, SLC49A4, SLC15A4, RRM2B, RGS18, OSBPL9, BTNL8, ADAM9, IRAG2, JUNB, CREBRF, CKLF, ARG1, GLIPR1, ATP6V1B2, BEST1, ITGAM, PGM2, CHMP2B, CPQ, DDIT3, ATG16L2, ADGRG3, KCNE1, ASAH1, FKBP5, ALOX5, MSL3, MEGF9, TMEM45B, SOS2, CLEC7A, METTL4, LITAF, AHCTF1, CHI3L1, ERGIC1, SMAP2, PFKFB3, TPST1, RAB21, SLC12A6, LILRA5, FRAT1, SSH2, NFKBIZ, ATP6V0B, PPP1R3D, ROCK2, HCAR2, PLB1, PYGL, FCAR, ATP11B, LIN7A, RNF141, BCL2A1, LIMK2, SAP30, TMEM88, RNF19B, HRH2, FBXO38, RRAGD, STX3, MBOAT1, RAB24, BCL6, FPR2, KLF7, RBP7, ACSL4, NFIL3, APAF1, SIGLEC9, ATXN1, DOCK4, SPATA6, TMEM273, SORL1, SOCS3, CMTM2, S100A9, HSPA6, TLR8, TMCC1, AKIRIN2, NUMB, WASHC4, MAB21L3, LMTK2, QKI, RNF13, PROK2, UBE2D1, SERPINB1, SLC25A40, ANKUB1, NPL, SLC9A8, PFKFB2, AP5B1, CEP19, IL1R1, CXCR4, NFKBIA, GALNT14, FBXL13, MSRB2, SULF2, HACD4, OSGIN2, EPHX2, SERPINA1, NFAM1, FLOT2, XPO6, TNFRSF9, IGF1R, HK2, IFRD1, ITGA1, DENND3, ACP3, DPEP2, ARSG, F5, ICAM3, FAR2, OLAH, KCNJ15, MAP2K6, CDA, ELF2, IPMK, ZNF844, BAZ2B, ABCC5, DGAT2, GAB2, MAPK14, RAB3D, CASS4, CR1, APMAP, SMCHD1, GPR141, TMEM165, SGK1, TLR1, RUBCNL, RNF24, PPP2R5A, NCF1, RP2, NCF4, SDCBP, MAP3K2, ADAM17, PIGB, KLHL8, RBM47, PLXDC2, PHF20L1, CSF2RB, PLAGL1, DGLUCY, GLT1D1, PFKFB4, FFAR2, TALDO1, KDM7A, REM2, CEACAM4, SCLT1, RAB27A, DSC2, TANK, SPPL2A, PLBD1, MOSPD2, IRAK3, LRP10, CYB5R4, DNAAF11, NQO2, HAL, MPZL1, SLC8A1, TLE3, LPCAT2, UBA3, MNDA, RAB32, DPYD, FBXL5, TBC1D15, CYSTM1, ABCA1, CXCL1, COP1, WSB1, TCF7, ATF6, ITPRIP, SLC16A6, ZBED11, KREMEN1, P2RX1, GK, AGTPBP1, IL18, SLC7A11, FOS, HCK, CDKL5, SVIL, KIF13A, CCNJL, DNAJC3, PILRA, USP3, GLUL, THBD, ROCK1, HSD17B13, MILR1, TNFSF14, KIAA0825, HYCC2, NSUN7, OGFRL1, VCPKMT, GPR65, CNTNAP3, ARL11, LBR, MGAM, PLXNC1, ACSL1, CASP4, BAZ1A, KRCC1, NTNG2, SLC37A3, RNF144B, RAB33B, TECPR2, FCGR2A, UBXN2B, CXCL16, EPHB1, PRDM5, VCPIP1, FAR1, NEDD9, CD300A, IQGAP2, BLTP1, MCTP1, CD55, MPZL2, ACOX1, FAM47C, TLR2, FCGR3B, IL18RAP, IL1B, DIP2B, CDC42EP3, RELL1, EMB, RB1CC1, RTN3, RICTOR, CCDC146, WLS, S100A8, PPP1R12B, DAPK2, HIF1A, HK3, DECR1, ABHD5, MCEMP1, DENND5A, S100P, RESF1, CLEC2B, TMEM154, ANPEP, HCLS1, FHIP2A, SELL, EEIG1, IRS2, NBEAL2, KLHL2, SULT1B1, KDM6B, NDUFB6, H2AC6, INKA2, GRB10, FLT3, TMEM71, HSPA1A, SLC45A4, USP32, SLC26A8, TRIB1, CIRSR, SLC25A44, CPPED1, RASSF2, BMX, PARP8, TREML2, ALOX5AP, TP53INP1, EVI5, JMJD1C, HEATR5A, TM9SF2, SCYL2, ARHGAP24, GALNT3, BEND7, ADGRE3, HSDL2, RIPOR2, CSF3R, ABHD2, FOLR3, MOB1A, CCR3, RNFT1, TREM1, IRAK4, OSBPL8, DNAJC13, IL13RA1, IL4R, LAMP2, F2RL1, KCNJ2, C9orf72, SRGN, P2RY13, NAMPT, BBIP1, TMCC3, PAK1, IVNS1ABP, IGF2R, CSGALNACT2, SNX10, TXN, ZDHHC18, SLC22A4, CD58, CCDC125, GCA, GPR160, RNF122, PIP4P2, RGS2, LYST, CACNA1E, GABARAPL1, FCGR3A, CAPZA2, TMLHE, NRBF2, FCGR2B, TDRD9, IL18R1, CSTA, ADM, ETS2, MKNK1, MPZL3, ABHD3, H1-6, ZFYVE16, PREX1, PTTG2, ASPRV1, MMP9, CARD8, IFNAR1, SIRPB2, CXCR2, RPS6KA5, CR1L, SIRPD, DHRS12, ZNF438, PADI2, TMEM164, HIP1, C5AR2, SLC31A2, GAPT, CHSY1, NIBAN1, NLRP12, CYP4F3, PGS1, KIF27, LRRN1, ZBTB16, C3orf62, CMTM1, H2BC21, ORM1, B4GALT5, TENM1, ALPL, SLC40A1, DPY19L3

Column: ART-69-643-s002.xlsx-Module_definitions-High_green
Caption: Supplemental File SF1  Click here for additional data file
Genes (157): RBM43, GBP5, MX1, GBP2, OR52K2, ACOT9, ANKRD22, IFI35, TNFSF10, SP110, IFIT1, RIGI, PMAIP1, FRMD3, TRIM38, TRAFD1, STX11, APOL2, LAMP3, SP140, FAS, SP100, GPD2, EPSTI1, ZBP1, CCL8, PARP11, STAT1, DTX3L, ZNF684, IFI16, PRRG4, MT2A, GBP6, CEACAM1, OR52H1, PARP14, LMNB1, PDCD1LG2, ETV7, DYNLT1, CMPK2, TRIM5, GBP3, PNPT1, NMI, OTOF, TNFAIP3, POLB, PARP9, OR52K1, ZC3HAV1, PRDM1, TRIM6, TMEM123, HLA-A, XRN1, SIGLEC1, SECTM1, SESTD1, LGALS9, TMEM140, TNFAIP6, TASL, CYSLTR1, SAMD9, LGALS3BP, IL1RN, KLHDC7B, PIK3AP1, BTN3A1, IFI6, OAS2, PSTPIP2, APOL1, TAP1, CARD16, IFIT2, DDX60L, XAF1, SPATS2L, ZCCHC2, RSAD2, TRANK1, IFI44L, BST2, TIMM10, PHF11, SAT1, LY6E, FMNL2, PARP12, SQOR, RTP4, EIF2AK2, USP18, TNFSF13B, MARCKS, RNF213, BLZF1, GBP1, CMTR1, LAP3, AIM2, HERC5, MT1G, IFI44, HERC6, OAS1, CCR1, MOV10, ICAM1, SERPING1, APOL6, ISG15, PTP4A1, DDX60, TIFA, DHX58, IFIT3, JUP, NBN, IFIH1, SAMD9L, MICB, P2RY14, TMEM62, NAGK, IRF1, NOD2, SLFN12, GBP4, CD274, MASTL, FBXO39, GALM, MLKL, OASL, STAT2, IFI27, MX2, USP25, UBQLNL, DHRS9, OAS3, PLSCR1, CASP1, WDFY1, TDRD7, IFIT5, CHMP5, BRCA2, H2BC5, SPTLC2, TRIM21, TOR1B, FAM8A1

Column: ART-69-643-s002.xlsx-Module_definitions-High_greenyellow
Caption: Supplemental File SF1  Click here for additional data file
Genes (30): TBC1D9, CXCL9, GPR33, HLA-DMA, CYSLTR2, PID1, TLR7, MTSS1, MS4A14, HLA-DPA1, MYO1E, HLA-DRB5, HLA-DRB1, HLA-DPB1, IRF8, MEF2C, HLA-DRA, HLA-DRB4, HLA-DMB, FCER1A, SIDT2, HLA-DQA2, PEA15, AHNAK, CLEC10A, CIITA, CD1C, ATP10D, CD74, PLCB1

Column: ART-69-643-s002.xlsx-Module_definitions-High_magenta
Caption: Supplemental File SF1  Click here for additional data file
Genes (78): MYBL1, FCRL6, KLRF1, SAMD3, KIR2DL2, PTGDR, CCL5, ADGRG1, KLRG1, KIR2DL1, POFUT4, GOLGA8O, TKTL1, IL2RB, CST7, KIF21A, ADRB2, RAP2A, CMKLR1, ATP2B4, CEP78, ENPP5, SYTL2, IFNG, CD8A, CX3CR1, GOLGA8Q, TOX, JAKMIP2, NCAM1, SH2D1B, KIR3DL3, S1PR5, CTSW, PYHIN1, KLRD1, GZMA, ENPP4, GOLGA8R, KLRC2, GNLY, KIR2DS2, DTHD1, GZMH, KIR3DS1, PRR5L, PTCH1, PDGFD, C12orf75, XCL2, GZMB, KLRC1, EOMES, TBX21, NKG7, USP28, KLRC3, FGFBP2, PATL2, PLAAT3, NPC1, FASLG, XCL1, SLAMF7, PTPRM, CXCR6, MYO6, KIR2DS1, ADGRG5, KIR2DS4, C1orf21, TGFBR3, NCR1, SYNE1, A2M, GK5, PRF1, KIR2DL4

Column: ART-69-643-s002.xlsx-Module_definitions-High_midnightblue
Caption: Supplemental File SF1  Click here for additional data file
Genes (45): CTSG, LCN2, RFLNB, CLEC5A, HP, MPO, SCD, ABCA13, MMP8, CEACAM8, CD24, DEFA4, SLPI, CD177, ERG, TARM1, AZU1, PRTN3, BCL2L15, AFF2, GPR84, CEACAM6, BPI, LTF, CRISP2, HPR, OR6N2, UGCG, RNASE2, SUCNR1, MS4A3, CAMP, CRISP3, RNASE3, RETN, MYB, ELANE, OLFM4, OLR1, ATP8B4, INHBA, CPNE2, PGLYRP1, TCN1, DACH1

Column: ART-69-643-s002.xlsx-Module_definitions-High_salmon
Caption: Supplemental File SF1  Click here for additional data file
Genes (53): PLK1, E2F8, H2BC9, TOP2A, NDC80, H2BC3, CCNB2, KIF11, CEP55, H2BC14, WEE1, H1-5, KIF23, H2BC12, CLSPN, H2AC13, PRR11, MT1F, H2BC15, MAN1A1, NCAPG2, PCLAF, SLC27A2, ASPM, CIP2A, ESCO2, WDR76, RRM2, NUF2, BUB1, TPX2, NUSAP1, HMMR, MT1X, RUMY3, NCAPG, DLGAP5, SMC4, ARHGAP11A, PCNA, CDC6, ELL2, CCNA2, H2AC21, TYMS, CENPF, MKI67, DTL, ARHGAP11B, H2BC13, FANCI, MCM10, H2BC17

Column: ART-69-643-s002.xlsx-Module_definitions-High_tan
Caption: Supplemental File SF1  Click here for additional data file
Genes (42): CCNL1, ADAM20, SYCP2, HERC4, SLC15A2, ARHGAP15, RSRP1, VPS29, C6orf163, RELCH, CLK1, TRIM23, OGA, CCDC144A, BRD2, EBLN2, GPR155, HSPBAP1, GPR52, CCNH, BCL2L11, CXorf65, ABCA5, ZNF292, LY6G5B, MS4A4E, RNASET2, ZFC3H1, SEC61A2, N4BP2L2, GPCPD1, ATP6V1D, MYSM1, TMOD3, ZNG1F, LRRC37A, ZNF66, CLK4, LPAR3, RPGR, CD44, ZNF586

Column: ART-69-643-s002.xlsx-Module_definitions-High_turquoise
Caption: Supplemental File SF1  Click here for additional data file
Genes (1309): COPS8, ACAT1, BMS1, PRPF4, MYC, ADH5, NIP7, SGPP1, GANAB, GMCL1, PREP, SSR3, SYNRG, ZNF92, DBF4, H1-3, ZCCHC8, CTDSPL2, CD5, PPIP5K2, CEBPZ, CNOT6L, HADHA, MTDH, ZNF420, MACF1, EMP3, NOL8, CALU, CEP57, ESD, SLAMF6, CNDP2, ZNF468, HSPA5, CD8B2, RASGRF2, KLF2, CTR9, NEMP2, ATP11C, DDX18, AGPS, LDHB, XPO4, AP4E1, GPN1, UTP20, ABLIM1, LNPEP, DZIP3, CMBL, HLTF, CAND1, NAP1L1, HDDC2, COIL, AP5M1, INTS2, METTL16, PAK1IP1, HNRNPUL2, ESYT1, CLSTN1, TMX2, KBTBD8, PEX3, SKA2, CPT1A, WRN, RPL19, PPP1CC, MANEA, PRPF19, KTN1, EIF3M, NEDD1, METTL14, YAE1, BLM, WDR36, MORC2, CCT6A, UFM1, DDHD2, ABRAXAS1, P4HB, CSTF2T, HOOK3, UTP25, WDR43, MAML2, ARHGAP5, P2RY8, MTCH2, CLINT1, ATP1A1, THUMPD3, RPN1, SH2D1A, ZNF480, ZW10, CD48, FOXO1, AIMP1, CKAP2, RAP1GDS1, SCFD1, UBASH3A, PARP1, VIRMA, GTF2H3, CRY1, LEO1, HPS5, NRAS, TMEM109, ARMC1, AK5, CCDC25, COPB1, XPOT, PRKACB, MCUB, EIF2B2, SDAD1, PSMC6, TPP2, M6PR, MRPL58, ABCD2, SRPRA, NDUFA12, DUSP16, DOP1A, IL7R, NOAZFP, CXCR3, PSIP1, LSG1, GZMK, RRAS2, CDC42SE2, SLC6A19, COG6, MPHOSPH6, NAE1, GFPT1, HSPH1, NEO1, ELP3, CCR7, SNX2, ENPP2, RPAP2, PLAG1, CS, EEF1AKMT2, H1-2, PSMD1, UBA2, LBH, SOAT1, PDCD6IP, USP16, HCFC2, FCF1, IPO7, ZNHIT6, SLC4A7, SERPINB9, PYROXD1, SAE1, ZZZ3, BZW2, TRIP11, ATP5F1B, NUP133, SNX9, TIGD2, GOPC, DPH5, ZBTB33, TPMT, CCT8, ARAP2, TMTC3, CLIP4, KDSR, CHM, RGS1, CHMP7, DCAF13, RAB29, TSR2, MAGT1, MBIP, DPP4, GRPEL2, ZNHIT3, PIK3C2A, LRRC40, ACSL5, NUDT19, FNDC3A, MGA, COX8A, SPOCK2, CEP290, RPS6, AQR, CD2, CYCS, RFX7, SPCS3, PIK3IP1, RPS5, YES1, SIRPG, MTIF2, TLR3, LDLR, HTATSF1, COPB2, NCBP1, SIDT1, MSANTD4, DHX15, RHOH, SNX25, RPA1, IL2RA, CD6, NUP155, SPTBN1, KLF12, CROT, EPHA4, SOS1, GIMAP6, TSR1, PEPD, NDRG3, HERPUD1, CD27, GPR183, ABTB1, MED1, LY9, MPHOSPH9, ACAA2, SLC30A7, RORA, CRTAM, RB1, CCT7, MED6, SEC23IP, OSBPL3, ITPR1, ALKBH8, GPR180, PDPR, H4C3, DRAM2, YWHAQ, MGAT4A, IDH2, FLT3LG, ERCC8, NEBL, BZW1, CARMIL1, SLC30A6, ASNSD1, EIF3L, PMPCB, FBL, DCAF16, CCT4, THOC1, CNOT7, PLAAT4, SLC38A2, INVS, TAF15, DDX46, NOP58, ZDHHC20, CASK, SLC39A10, TMX1, NAA15, OGFOD1, OR5V1, MALT1, ELP2, STAT4, MID2, DSC1, SLC35A1, ITGB7, MSMO1, RNF125, RRP15, MGAT5, NR1D2, PDIA3, TSLIG3A, TBC1D4, MRPS27, HPS3, RANBP2, NOA1, ZNF93, C17orf75, NUDCD1, RASGRP1, ATRX, RPL27, MCM3, AAK1, KCNA3, RTRAF, ZNF17, CHAMP1, N4BP2, PSMD5, CYB5B, ZNF770, HEATR6, AGPAT5, KPNA2, CD52, DGKA, SMU1, SNRPD1, PPP2R1B, EIF2A, TLE5, CCR5, NSA2, DOCK10, CWC27, TRAT1, DARS1, INTS7, EIF2S1, IL6ST, RGPD4, UFSP2, NSF, MBTPS2, ACBD3, CCDC6, LIN7C, TMEM156, NIPAL3, PITPNC1, TCERG1, RECQL, FERRY3, SNX14, PSMD14, SRFBP1, GTF3C3, ABCD3, EIF3E, RPS19, ARHGEF6, NOL11, TYW3, RRAGA, CEP95, PLAC8, SMC6, PLRG1, PRIM1, UQCRC2, UBE3A, MAPK6, SLC9A6, PRKCSH, LRBA, GPI, VPS13C, ZNF888, ZNF483, CEP97, ASCC3, GCFC2, NAA25, RSL1D1, PEBP1, DAAM2, TOMM34, NKRF, C1QTNF9B, PRKCI, RPS25, CCND2, ERH, SASS6, ZNF749, TCTN3, PDE12, SYNCRIP, UGDH, TASOR2, DYNC1H1, STYX, TMEM87B, BPNT2, MRS2, IKZF5, TXNDC12, GOLT1B, ADD3, CANX, KIAA0586, CCNT1, NAA35, EIF3F, RBPMS2, MRPL39, DOCK9, ESCO1, MTX3, TPR, APOL3, SRSF10, TMSB10, SFT2D2, PSMD10, PDS5B, SLC16A7, UBA6, FYN, PWP1, EXOSC8, POLK, RBL1, NUCB2, RBBP4, PPP3CC, ALG10, IDH3A, ARHGAP12, GNPDA2, XRN2, ICOS, THEMIS, NT5DC1, THUMPD1, SP4, EXOSC9, MAF, SLAMF1, P2RY10, IBTK, INTS14, LTN1, HAUS2, CSTF3, UBR7, ELOVL4, PRXL2C, EZR, SLC10A7, LGMN, ILF2, PSMA4, MTAP, TUBD1, COQ5, KLRB1, DLD, SYT11, ZNF184, BCAS2, SRP14, CD247, NDUFAF4, EXOC5, CAMK4, SMYD2, TMEM267, NMT2, IL10RA, MAP3K1, MBNL2, PSMC2, HSPA4, SSRP1, ZNF100, LTB, HSP90AB1, MED14, APOO, UFL1, PSMB6, ZNF607, DNAJC8, RABEP1, BCL2, BIRC3, PPP2R5E, PROSER1, TMEM69, TM9SF3, ZNF14, MSH3, NFATC2, AKAP11, RIOK2, APPBP2, PRKCQ, INPP4B, TUBB, ARL2BP, SCFD2, NIFK, NUP107, PSMC4, OR52B2, DIMT1, BIVM, JMY, FASTKD2, RASGEF1B, GTPBP4, PIM2, NUDT21, CDIN1, MTREX, CALR, SMC3, AASDH, U2SURP, ZNF654, RPL26, GLO1, HSPA9, PPA1, ESYT2, DNAJC21, AP3M1, CA5B, NUP160, UPF3B, CSTF1, GPR15, CNOT1, GATA3, RPF1, FAM117B, NDUFA9, TESPA1, SRP54, RBM41, LCLAT1, CD300LD, SKAP1, DHX9, HSPA13, LEPROTL1, CENPQ, KARS1, BTBD1, RPAP3, ZMYND11, FUT8, CHD9, NNT, FANCF, ABCB1, GTF3A, PRKAR2A, CPNE3, VTA1, NFE2L3, SLC25A6, DCLRE1A, GLG1, TSHZ2, CRTC3, ADORA3, H1-4, NCOA3, DDX21, HSD17B12, SPP1, HCST, NOLC1, MTR, PTDSS1, ZNF831, CLCC1, IPO9, CTSC, PIGN, ATP13A3, HACD2, DENND6A, SLC4A1AP, SEH1L, ZBTB40, PPM1K, RETREG1, PTPN13, CRYZ, RPL14, SMG8, ZNF75A, RAB39B, PSMD12, DDX24, AASDHPPT, UBLCP1, ARL14EP, ARHGAP17, FAM169A, SNRPB2, TULP3, PAPOLG, GTSF1, ZBTB24, ERLEC1, ZNF22, AQP3, PSMD11, NEFL, TMEM184C, CTLA4, XRCC6, PRDX3, STARD7, CAMK2D, VAMP4, GIMAP4, ELP4, ZNF484, IARS2, RINT1, MCM8, TMX3, CDKAL1, SART3, CFH, FTO, YEATS4, PAG1, RANBP6, RIOK1, QRSL1, EIF2AK4, PCED1B, RPS21, UPRT, CFAP68, KIF20B, TAF2, RPS15, SUMO2, SKIC3, MTHFD2, G0S2, ECH1, NMD3, NUP205, SSR1, LANCL1, TASOR, DENND2D, FAM3C, NT5E, LYRM7, ATP2A2, C5orf22, CARNMT1, DNAJC15, MIS12, TTC39C, OR8B12, SMC5, HNRNPA1L2, CASP3, HPRT1, RABL3, MDN1, SACS, SHISA4, ITM2A, SSB, PSMA3, IFT38, INHBB, BTF3L4, TCEAL8, ZNF146, RPN2, EXOC2, RAD51C, ZBTB41, SLC35A3, SPN, RPLP0, RPS27, PRKCA, PRPS2, IL27RA, KIF16B, DDX1, MRTFB, OXCT1, TTC9, SUGT1, AGL, POLR2K, FARSB, SNRPA1, VPS35, LARP4, CCR4, CEP20, CNIH1, NCAPD2, ZCRB1, SARAF, USP47, IARS1, UTP3, SKIL, KIFBP, TSLIG3B, ZC2HC1A, RNF175, HNRNPM, CAPRIN1, HOOK1, CCDC152, SCP2, CD3E, NOB1, USP14, DENND4C, ATP1B3, EBAG9, EIF3I, SMARCA5, TC2N, DNAJA1, ERG28, RAD50, SLC25A5, TMEM245, TRIM32, ICAM2, ESF1, THOC2, MTF2, LRRC58, SLC35D1, PUM3, BORA, KIAA1143, TAF1A, NLRP2, DBT, RIPK2, RGPD3, NPAT, ITK, MRPL47, ICE2, SENP1, MTHFD1, EIF5A2, LIMA1, MYCBP2, BCL11B, LDAH, TCF12, PLCG1, GPR18, GGA2, HEG1, NOL10, RDH11, TFAM, HIVEP2, COX11, DHX40, HMG20A, BDP1, GPR137B, SLC16A10, MRPL50, EFR3A, TMF1, ZNF280C, IL12RB2, SESN1, TMPO, TMEM87A, POLR1E, RPS29, FAABTP, CERS6, SEC24A, USO1, ZNF675, RPH3A, LPXN, MSRA, CD28, API5, TOB1, ANKRD13C, ITGB1, IDE, EMC4, ZNF430, ZIK1, BRCC3, SMC1A, ZFP14, SUCLG2, APEX1, ZNF277, MPHOSPH10, ATM, ZCCHC10, SUPT16H, UBL3, DIS3, CBLB, ERAP1, ME2, LEF1, DHX57, TIGAR, COPS2, EPRS1, ABRAXAS2, NUP88, SGTB, CAPN2, NUS1, DHX36, TMEM38B, RCC2, CHML, PRKX, ELP1, STK39, APOOL, GDI2, GCSAM, CUL1, ATP5F1A, KNOP1, PHF6, TTC27, YME1L1, CDK4, PRKD3, TIAM1, CDR2, ATP5PD, CBFB, RPS3, MRPS10, NRIP1, VPS45, CD84, OXA1L, RBBP9, AP1G1, SMARCAD1, MAN2A2, CCT3, RPL24, PRPS1, ARCN1, PAIP2B, FCMR, SLC35A5, ABCB7, YIPF5, PCNX4, UTP18, RAD17, ZCCHC4, DDX19B, SRD5A3, BORCS7, RCAN3, NOL9, ARID5B, LCK, LRPPRC, ZNF253, GUF1, CDC23, STIP1, ATMIN, TES, ADNP2, SERBP1, DDX50, ETS1, CASD1, UTP4, PLEKHA1, CTSO, PGAP1, METTL2A, RPL10A, DMXL1, SINHCAF, ITGAL, FTSJ3, MTA2, ENOX2, STT3A, ACLY, MB21D2, DNM1L, ATP5F1C, IQCB1, CWC22, AGA, FYTTD1, MLLT3, RNGTT, PUS7L, KRR1, SMC2, PCYOX1, MOCS3, COPG2, LAX1, BUB3, TRAF5, HDHD2, CSNK2A2, UTP14A, RPS23, ZNF699, RTKN2, G3BP1, TMEM209, AOC2, VMA21, RFX2, GPR171, DCAF7, ARL5B, ARL1, BBS2, LTV1, ARFGEF2, EFTUD2, AGMAT, B3GALT2, PIK3R1, CDC5L, TMEM106B, PPID, SF3A3, RIMOC1, USP46, KIFAP3, UBR1, CPSF3, URI1, CYLD, ACTR6, C18orf54, DDX42, LEMD3, COX5A, CYFIP2, GOT2, RAPGEF6, SLC30A4, MRPS14, EIF2AK3, IPO8, CLIC4, PRPF8, SLC7A6, ITGA4, TRPM7, CHD6, UEVLD, PHAX, STT3B, RPL36, ATP8B2, SETDB2, WBP11, ARL4C, SECISBP2L, MRPS30, ABCE1, CLOCK, TRIB2, PHB2, RPS28, TRAM1, PAICS, STK38, HSP90AA1, MRPL42, PPIL4, RNF157, MRPL45, CUL2, ZNF268, BCCIP, SAMHD1, CDC25B, GPRIN3, PSME2, IKZF3, NEMP1, ATIC, S1PR1, CD3G, DCAF1, SRR, WDR7, LMAN1, IMMT, FBXO21, MRFAP1L1, ZFP82, RPL9, AARS1, NPM1, INTS13, GRWD1, DLAT, USP53, ELAPOR2, RRS1, EIF3G, NUP43, CPSF2, FBXO32, FFAR3, METAP1, ZNF175, ITGA6, DDX47, UBE2Q2, DIPK1A, PDS5A, PLPP1, TNFSF8, TARS1, SLC12A2, RPS6KA3, BTN3A2, SIRT1, CWF19L2, TAF1B, BMPR1A, CD3D, EEF2, CSE1L, SOD1, HIGD2A, ALG8, WDR3, RPLP1, PSMA2, GCNT4, RBM48, AKT3, TXK, MLEC, GEMIN5, PRKCH, DDX10, CNTRL, WASHC5, DARS2, GCH1, ZNF681, TMED10, SLC30A9, PSMA6, PPIG, ZNF880, USP10, WWP1, CYP20A1, RSL24D1, SLIRP, WDR75, SELENOI, TOMM20, NET1, SLC38A1, NDUFAB1, EOGT, PHF14, ACADSB, ABHD10, SPTAN1, MTO1, NUCKS1, SNX4, NOMO2, PNRC2, CSNK2A3, CKAP5, POGLUT3, MSH2, ETNK1, RASA3, RRP1B, WDR11, SRP72, CCT2, POLR1F, PRKDC, TGDS, RFPL4AL1, RCN2, ZNF461, IREB2, ZNF121, NOG, APOBEC3D, MIS18BP1, SF3B3, EIF5B, SUPV3L1, GPR42, GART, GPR174, NONO, TAF9B, GFM1, PRRC1, NGDN, SRP68, NARS1, TRIM44, CD96, SLC33A1, TARS3, SEC63, TOMM70, USP24, IL32, ERO1A, ATG4C, DNAJC7, CUL5, MRPS35, PLCL1, ALDH18A1, PTPN22, LARS1, ZWILCH, PREPL, PSMD7, NOC3L, NUP188, ATL3, CHIC1, SLC35B4, WDR82, SEC31A, KPNA5, HEATR1, RPL6, KPNA3, ANXA6, COG5, MCM6, GCC2, SGF29, ACTR8, KIF3A, SPCS2, SNRPA, HACD3, TAF5, TAS2R39, ZNF284, MRPS21, SMARCE1, GALNT1, TXLNG, GNPTAB, ERGIC2, AATF, MRPL3, LRRN3, TRMT61B, MGAT2, GIMAP7, RNMT, ST6GAL1, TMEM135, NUP210, IKZF2, ZNF416, KIF2A, PHF10, CTCF, RPS16, HELQ, ZNF91, KAT6B, MAN1A2, ZMYM4, ZNF347, GIMAP2, PIGK, YWHAG, TULP4, VPS11, SVIP, GTPBP8, ASF1A, VSIG1, LMBRD2, ZNF562, ARL6IP5, HSF2, TAF4B, TRIM28, TMEM14A, EEIG2, MIER3, TNF, EEA1, MAK16, ZNF567, ATAD1, RPF2, NAT10, ZNF551, MCCC2, CCDC50, LARP7, PUS3, SS18, FH, PSMG2, EIF3K, SLC39A6, ZNF615, POLR2B, EXOSC5, TUBGCP4, CD200R1, CAMSAP2, UTP15, HDGFL3, WDR89, RFC1, CHORDC1, CD69, DNAJC10, RPS4X, SLFN5, GNL2, RBL2, BIRC6, RPRD2, TSHZ1, TMEM158, MYO9A, VEZT, NACA2, ERAP2, C1QBP, RMP64, PTER, NDUFB5, ZNF134, ZNF600, PCM1, PTPN4, PPAT, EIF4A3, CCNG1, CD4, DIS3L, PRKAA1, ADK, ZC3H15, NSMCE1, RPL8, CYP51A1, CILK1, TNIK, HOXC13, CD40LG, PRPF38A, SEC23B

Column: ART-69-643-s002.xlsx-Module_definitions-Low_cyan
Caption: Supplemental File SF1  Click here for additional data file
Genes (68): SCD, CD177, CRISP3, E2F8, TOP2A, LTF, ARHGAP11A, CEP55, HP, OR6N2, RNASE3, CD24, RNASE2, CDC6, BPI, MPO, LCN2, MYBL2, TARM1, UGCG, CCNB2, GPR84, MMP8, RUMY3, CAMP, PLK1, SHCBP1, CCNA2, CEACAM6, RETN, ATP8B4, AZU1, AFF2, H2BC3, CPNE2, BCL2L15, BUB1, DTL, ESCO2, TYMS, RRM2, CLEC5A, MYB, ABCA13, H2AC21, OLFM4, MS4A3, H2BC13, H1-5, CEACAM8, HPR, ERG, H2BC17, TPX2, NUF2, CTSG, SLC27A2, ELANE, FANCI, INHBA, TCN1, KIF11, H2BC14, PCLAF, DEFA4, PRTN3, OLR1, MKI67

Column: ART-69-643-s002.xlsx-Module_definitions-Low_salmon
Caption: Supplemental File SF1  Click here for additional data file
Genes (64): APOL6, RTP4, GBP1, TIFA, SAMD9L, TRIM21, HERC5, EPSTI1, LAP3, GBP3, IFI6, RSAD2, PARP9, IRF1, PDCD1LG2, OAS1, MX1, TDRD7, ZCCHC2, DDX60, DTX3L, IFIT2, MOV10, RNF213, IFIT1, OASL, GBP6, TRIM5, IFIH1, STAT1, PIK3AP1, BTN3A1, USP18, EIF2AK2, TOR1B, GBP5, APOL2, CXCL10, LAMP3, GBP2, SPATS2L, TRAFD1, PARP14, CXCL9, FRMD3, IFIT5, IFI35, P2RY14, SERPING1, TAP1, IFI44L, STAT2, ZBP1, APOL1, PARP12, IFIT3, IFI44, CMPK2, DHX58, CD274, RIGI, OAS3, XAF1, TRANK1

Column: ART-69-643-s002.xlsx-Module_definitions-SLE_purple
Caption: Supplemental File SF1  Click here for additional data file
Genes (26): ATP10D, FCER1A, CYSLTR2, SIDT2, HLA-DMB, AHNAK, MEF2C, ZC2HC1A, HLA-DRA, HLA-DRB4, CLEC10A, CD74, HLA-DPB1, HLA-DQA2, CD1C, PID1, TBC1D9, HLA-DPA1, MTSS1, HLA-DRB1, MS4A14, GRK3, IRF8, HLA-DMA, CIITA, MYO1E

Column: ART-69-643-s002.xlsx-Module_definitions-SLE_tan
Caption: Supplemental File SF1  Click here for additional data file
Genes (60): CD2AP, NCAPG2, CLSPN, PLK1, KNL1, RRM2, H2BC13, DTL, BRIP1, CEP55, ARHGAP11B, CENPE, NDC80, E2F8, DLGAP5, H2BC5, KIF11, ESCO2, RUMY3, H2AC13, CIP2A, CENPF, H2BC17, SMC4, H2BC15, ZWILCH, KIF18A, CCNB2, NUSAP1, FANCI, TPX2, H2AC21, HMMR, H2BC9, MELK, SHCBP1, NCAPG, MKI67, ASPM, LRRCC1, PCLAF, H2BC14, CDC6, CCNA2, SLC27A2, STIL, TYMS, PRR11, H2BC12, KIF15, ELL2, H1-5, ATAD5, TOP2A, ARHGAP11A, BUB1, ANLN, KIF23, MCM10, H2BC3

Column: ART-69-643-s002.xlsx-Module_definitions-SLE_yellow
Caption: Supplemental File SF1  Click here for additional data file
Genes (216): C4orf33, IFIT2, LMNB1, C1GALT1, PTP4A1, LAP3, MX2, H1-6, EPSTI1, CDK17, PHACTR2, JAK2, SPATS2L, FAM8A1, SQOR, NUB1, TNFSF10, IL1RN, PARP11, FCGR2B, NAGK, PARP9, MT1F, JUP, RTP4, LAMP3, OAS2, WDFY1, OTOF, GPR42, NBN, DTX3L, LGALS9B, SESTD1, METTL4, MT1G, STAT1, TRIM38, CD274, OASL, SIGLEC1, FAS, IFI27, SP140L, PRRG4, GBP3, LGALS9, GTPBP2, FRMD3, TRANK1, ACOT9, IRF1, FBXO39, FFAR2, ADAR, APOL1, TOR1B, MT1X, TIMM10, GBP4, DOCK4, IFI35, TRIM21, CASP1, SP100, CCL2, CYSLTR1, HLA-C, TASL, GRAMD1B, UBQLNL, TMEM140, PATL1, TRIM6, NEXN, APOL2, IRF7, EMP1, GALM, TNFSF13B, GPD2, UBE2L6, DDX60L, CD300A, H2BC21, MLKL, RBM43, OAS3, UNC93B1, USP25, BST2, LY6E, TNFRSF9, PLSCR1, ZCCHC2, SPG11, PHF11, CD164, HERC5, CCR1, MX1, IFI6, OR52H1, DHX58, MASTL, TIFA, IFIT5, BLTP1, SRBD1, GBP5, GADD45B, PARP12, GNB4, ZBP1, SP110, TNFAIP6, TDRD7, BRCA2, OR52K2, ISG15, PGAP1, TOR1A, SAMD9, CXCL10, ZNF684, APOL6, OAS1, MR1, ANKRD22, EIF2AK2, SERPING1, IFI16, RIGI, CARD16, TRIM5, OR52K1, NTNG2, BTN3A3, CEACAM1, HSH2D, TAP2, PRDM1, MT1A, HLA-A, TMEM123, TRIM14, PARP14, SAMD9L, GBP1, POLB, GBP6, TNFAIP3, IFIT3, XAF1, SP140, XRN1, PSTPIP2, NMI, KIAA1958, USP18, ETV7, CMPK2, SAT1, IFI44L, KPNB1, HERC6, MT1H, TMEM62, MARCKS, LGALS3BP, CHMP5, BTN3A1, MICB, SHISA5, PNPT1, IFIH1, CASP10, PMAIP1, ABCA1, TAP1, CMTR1, MTF1, AIM2, DYNLT1, DAPP1, PDCD1LG2, BLZF1, IFITM1, SLFN12, ZC3HAV1, KLHDC7B, IFIT1, RNF44, PIK3AP1, MT2A, DDX60, BTN3A2, STAT2, MOV10, RFLNB, ANKFY1, TRAFD1, DHRS9, FMNL2, RSAD2, PML, PSMB9, IFITM3, GBP2, NAPA, SPTLC2, MS4A4A, NOD2, RNF213, IFI44, TMOD2

Column: ART-69-643-s001.docx-0-Gene
Caption: Table S1. Down regulated genes at baseline: SLE versus normal controls.Table S2. Pre‐selected 164 genes included in the interferon responsive gene signature.Table S3. Pharmacodynamic‐induced changes in gene expression*Table S4. Gene co‐expression module annotation and clinical correlations* Figure S1. Gene expression measured using NanoStringTM and compared to HTA2.0 gene expression arrays confirming that findings are strongly correlated when testing the same sample using either method (n=2647). NanoString TM results are shown as log2 adjusted units and Affymetrix units shown as log2 intensity. Results are shown here for the following genes: a) IFI27, alpha‐inducible protein 27, an interferon responsive gene (correlation r=0.984); b) RSAD2, radical S‐adenosyl methionine domain containing 2, an interferon responsive gene (correlation r=0.974; c) MS4A1, the B cell expression marker CD20 (correlation r=0.927); IGHA1, immunoglobulin heavy chain A1, a gene highly expressed by plasma cells (correlation r=0.970). The slight sigmoidal shape of the IGHA1 plot suggests that the expression measured by the HTA2.0 array is saturating.The primers used were: IFI27, GAGCAACTGGACTCTCCGGATTGACCAAGTTCATCCTGGGCTCCATTGGGTCTGCCATTGCGGCTGTCATTGCGAGGTTCTACTAGCTCCCTGCCCCTCG; RSAD2, ATGCGCTTTCTGAACTGTAGAAAGGGACGGAAGGACCCTTCCAAGTCCATCCTGGATGTTGGTGTAGAAGAAGCTATAAAATTCAGTGGATTTGATGAAA;MS4A1, ACCCAGAAATTCAGTAAATGGGACTTTCCCGGCAGAGCCAATGAAAGGCCCTATTGCTATGCAATCTGGTCCAAAACCACTCTTCAGGAGGATGTCTTCA;IGHA1, AGGATGCCTCCGGGGACCTGTACACCACGAGCAGCCAGCTGACCCTGCCGGCCACACAGTGCCTAGCCGGCAAGTCCGTGACATGCCACGTGAAGCACTA. Figure S2. Overlap between High and Low interferon signature subgroup modules is shown. The figure highlights similar gene co‐expression structure across the interferon signature subgroups. Module color and size information is labeled on the axes. The matrix is populated with overlap size. Minus log10 of p‐values from Fisher Exact Tests for overlap size are visualized by the white to red color scale from 0 to 40 (=40 if > 40); this scale is shown on the far right of the figure. Most modules from the High SLE subgroup significantly overlap with just one (or two) modules (converging number shown in the boxes outlined in pink to red) from the Low SLE subgroup, indicating preservation of co‐expression structure. Additional details are provided in Supplemental File SF1  Click here for additional data file
Genes (20): FECH, TCP11L2, KLRG1, HLA-DQA1, PDZK1IP1, CD40LG, PITHD1, DSC1, ARL17A, SH2D1B, GZMK, ELAPOR1, KLRF1, NOG, PPBP, RIOK3, KLRB1, TAS2R14, FCER1A, SLC4A10

Column: ART-69-643-s001.docx-2-CLEC17A
Genes (14): PKIG, RALGPS2, SCN3A, FCRL5, FCRLA, FCRL1, COL19A1, PCDH9, FCRL2, NIBAN3, PTPRK, LDAF1, FCER2, PLEKHG1
